Paper: PMC9786157
Source: Rummagene, which extracts columns of genes from supplementary tables. Genes are given as human symbols even where the study used another organism, and not in the table's order.

Column: life-12-02127.nxml--Genes
Caption: validated in a larger cohort of patients and controls using the public OncoDB database (**Table 2**)  Genes differentially expressed among the groups (p < 0.05)p-Value *CD36FASNSLC27A3SLC27A4GPC4
Genes (5): CD36, FASN, GPC4, SLC27A3, SLC27A4
